Paper: PMC4308937
Source: Rummagene, which extracts columns of genes from supplementary tables. Genes are given as human symbols even where the study used another organism, and not in the table's order.

Column: 12974_2014_Article_224.pdf-0-Gene_symbol
Genes (12): CXCL1, CCL4, TNF, IL1B, CXCL10, ADAM17, MYD88, TLR2, SIGIRR, CXCL11, CCL3, CCL7
